Paper: PMC12897111
Gene lists read by software from the paper's tables and supplementary files (Rummagene). Names were converted to human gene symbols, whatever the organism studied; row order is not kept.

Column: cancers-18-00496.nxml-Table_3-Gene
Genes (20): MSH2, BMPR1A, FAN1, GALNT12, PTEN, NTHL1, RPS20, RNF43, TP53, MLH1, POLE, SMAD4, STK11, APC, MSH3, MSH6, AXIN2, MUTYH, BUB1, POLD1
